Gene lists read by software from the paper's tables and supplementary files (Rummagene). Names were converted to human gene symbols, whatever the organism studied; row order is not kept.

Genes (9): ACVR2B, AKAP9, KAT2A, NPR3, NR6A1, PCSK5, POLR1E, PPP5C, VRTN
Column: 42003_2025_9021_MOESM1_ESM.pdf-2-Gene

Paper: PMC12630705
